Paper: PMC5636133
Gene lists read by software from the paper's tables and supplementary files (Rummagene). Names were converted to human gene symbols, whatever the organism studied; row order is not kept.

Column: pone.0186238.s003.docx-0-Marker
Caption: in Fluoromount medium (Sigma). The primary antibodies and their dilution ratios are listed in **S2 Table**  Primary antibodies used in immunocytochemistry.(DOCX)  Click here for additional data file
Genes (5): BGLAP, PECAM1, THY1, KRT14, CD34
